Paper: PMC11621922
Gene lists read by software from the paper's tables and supplementary files (Rummagene). Names were converted to human gene symbols, whatever the organism studied; row order is not kept.

Column: crc-24-0316_table_s4_suppst4.xlsx-table_s3-Supplementary_Table_S4_DNA_repair_mutation_enrichment_analysis_for_CHORD_predictions
Genes (9): DNA2, PRKDC, SMARCC1, TP53, PMS2, NEIL3, MMS19, RAD9B, FANCC

Column: crc-24-0316_table_s6_suppst6.xlsx-table_s5-Supplementary_Table_S6_DNA_repair_mutation_enrichment_analysis_for_HRDsum_scores
Genes (30): PRKDC, SMARCA4, PMS2, ALKBH3, DNA2, TP53, ATRX, PAXIP1, ATM, PTEN, GTF2H2, MLH1, RNF169, RAD18, RAD9B, RPA4, FANCC, WRN, NEIL2, LIG4, HMGB2, BRCC3, PPP4R2, DMC1, RIF1, TOPBP1, MMS19, POLN, FANCM, POLI
